Paper: PMC6878122
Gene lists read by software from the paper's tables and supplementary files (Rummagene). Names were converted to human gene symbols, whatever the organism studied; row order is not kept.

Column: nihms-1045848.nxml--Stage
Caption: characterized the endogenous spatiotemporal expression of TUBB3 at multiple early stages of avian development (**Table 1**)  Stages analyzed and number of replicatesHH4HH5HH6HH7HH8HH9HH10HH11HH12HH13HH14HH15HH16
Genes (11): WDR11, SEMA3A, KISS1R, TACR3, NSMF, TAC3, GNRHR, CHD7, HS6ST1, FGF8, PROK2
